Gene lists read by software from the paper's tables and supplementary files (Rummagene). Names were converted to human gene symbols, whatever the organism studied; row order is not kept.

Genes (272): ABCC5, ACOX3, ACSF3, ACSM5, ACTN4, ADTRP, AEN, AKNA, AKT3, ANKFY1, ANKRD28, AP3S2, APOL3, ARHGEF10, ARID5B, ASB1, ATP2C1, ATP6V1H, BAHCC1, BANK1, BBX, BCL10, BTBD9, BTN2A2, CA6, CACNA1C, CARD11, CAST, CCDC6, CCL13, CCSER2, CD58, CD8A, CDH17, CDK19, CENPF, CENPM, CHI3L2, CHID1, CHLSN, CHMP4B, CHMP7, CHST15, CLDN15, CLEC16A, CLEC9A, CLN5, CLN8, CMC1, CNEP1R1, CNOT11, CNR1, CNTF, COLQ, CPM, CRTAM, CSF3R, CTLA4, CTNND1, CUL3, CUL9, CYB561A3, CYB561D1, CYRIA, DAP, DAXX, DCAF4L1, DCUN1D4, DENND2B, DHRS4, DIABLO, DIP2C, DMXL1, DNAH3, DNMT1, DUSP16, DUSP4, EBF1, EFNA5, ENO1, ERGIC1, ERICH1, ESPNL, FAM13A, FBRS, FBXO48, FGF23, FKBP5, FLI1, FLOT1, FNBP1, FOXK2, GCNT2, GCSAM, GFI1, GGT1, GHRL, GNA12, GNLY, GPAT4, GPD2, GPRIN3, GRAMD4, GTF2F2, HAPSTR1, HDAC4, HECW2, HERC2, HEXA, HIPK3, HLA-DOB, HOPX, HSPA1L, HTT, IFT140, IKZF4, IL10, INPP5A, INPP5F, INPP5J, IQCC, IQCE, IRF2, ITGB1BP1, KCTD4, KDM1A, KIAA1549L, KIF26B, KLRD1, LDLRAD4, LHPP, LIF, LILRA6, LRP5, LRRFIP1, LRRK1, LY6E, MAD1L1, MAEA, MANBA, MAPKBP1, ME3, MED21, METTL17, MITF, MKKS, MPO, MPP4, MSI2, MTMR11, MTRR, MYO5C, MYOM1, NAGPA, NCK2, NFATC1, NFIC, NID1, NQO2, P2RY6, PAK2, PAPLN, PCNT, PCTP, PDE4D, PER3, PEX5, PHF21A, PIK3CD, PITPNM2, PKP1, PLEC, PLEKHA1, PLXND1, PPP1R15A, PPP1R18, PRDM2, PRKAG2, PRKCH, PRKN, PRPF39, PRR5L, PTPRC, RAC1, RAD51B, RAD52, RAP1GDS1, RAPGEF1, RASA3, RBL1, RFC2, RGCC, RGS1, RHBDF2, RHEB, RHOH, RNF141, RNF157, RNF170, RNF216, RPL39L, RPS26, RPS6KA2, RPS6KB2, RUNX2, S100A11, SACK1H, SCHIP1, SCLT1, SCN8A, SDF4, SERPINF2, SESN2, SFT2D3, SGK1, SGMS2, SHOC2, SLAMF1, SLC15A4, SMAD5, SMAD9, SMYD1, SNN, SNRPA, SORL1, SPTBN1, SSBP3, STAP1, STK38L, SYBU, TAGAP, TBC1D9B, TCF7, TCF7L1, TCF7L2, TIGIT, TMEM132A, TMEM138, TMPO, TMPRSS6, TNFAIP3, TNFRSF1B, TNFRSF8, TNS1, TRAPPC9, TRERF1, TRIM26, TRIM39, TRIM8, TRIO, TRPV1, TSR1, TTC3, TUBB3, UBE2D3, USP36, VPS37B, WDFY1, WDPCP, WDR20, WDR75, WIPI2, WNK1, WNK2, ZBTB18, ZCCHC14, ZFYVE28, ZNF276, ZNF385A, ZNF608, ZNF740, ZNF827
Column: 42003_2020_1146_MOESM6_ESM.xlsx-SupplementaryData2-Unnamed_1
Caption: a comprehensive tumor-infiltrating leukocyte methylation signature of 419 CpGs (Supplementary Fig. 6, Supplementary Data **2**)  Supplementary Data 2

Paper: PMC7400544
